Gene lists read by software from the paper's tables and supplementary files (Rummagene). Names were converted to human gene symbols, whatever the organism studied; row order is not kept.

Genes (9): MSH6 MLH1 MSH2 BRCA2 APOB PCSK9 BRCA1 LDLR PMS2
Column: 41525_2020_Article_127.nxml--Gene
Caption: In 2**3**  Participants with actionable variants in Tier 1 genes and the number who had been previously documented to have the variantsFH genesAPOBLDLRPCSK9HBOC genesBRCA1BRCA2CRC genesMLH1MSH2MSH6PMS2Total

Paper: PMC7198538
